Paper: PMC10014545
Source: Rummagene, which extracts columns of genes from supplementary tables. Genes are given as human symbols even where the study used another organism, and not in the table's order.

Column: Table_2.docx-0-gene
Caption: Click here for additional data file
Genes (46): ABAT ACSM2A ALDH8A1 AP1M2 AURKB BIRC5 BOP1 CCNB1 CDC20 CDCA5 CDT1 CENPM CLIC1 CYP4A11 CYP8B1 DKK1 G6PD GBA3 GLYATL1 GPD1 HAO2 HJURP HMGA1 KIF2C KIFC1 LRRC1 LYZ MARCKSL1 MOGAT2 MYBL2 NQO1 PAFAH1B3 PTTG1 RECQL4 SAA2 SLC22A1 SLC27A5 SLC46A3 SOX4 SPHK1 SULT2A1 TAT TRIP13 TTC36 TTLL4 UBE2C

Column: Table_2.docx-0-gene_1
Caption: Click here for additional data file
Genes (48): ABAT ACSM2A ALDH8A1 AP1M2 AURKB BIRC5 BOP1 CCNB1 CDC20 CDCA5 CDT1 CENPM CLIC1 CYP8B1 FAM3B G6PD GBA3 GLYATL1 GPD1 HAO2 HJURP HMGA1 ID1 KIF2C KIFC1 KRT19 LOXL4 LRRC1 MARCKSL1 MOGAT2 MYBL2 PAFAH1B3 PTTG1 RECQL4 SAA2 SLC22A1 SLC22A7 SLC27A5 SLC46A3 SOX4 SPHK1 SYT7 TAT TDO2 TRIP13 TTC36 TTLL4 UBE2C

Column: Table_2.docx-0-gene_2
Caption: Click here for additional data file
Genes (48): ACSL1 ACSM2B ADH1C AGXT2 ALDOB BAMBI BBOX1 C8A CCNB2 CDKN3 CFHR5 CYP2A6 CYP2A7 CYP2B6 CYP4F2 CYP7A1 DAO DBN1 ETV4 F11 F9 FBP1 GHR GLYAT GSTA2 HP HPX KIF20A LAPTM4B MT1E NAT2 NDRG1 NPM3 NR1I2 NR1I3 PCK1 PCK2 PFKFB1 PROZ RDH16 SAA1 SLC10A1 SLC1A5 SLC27A2 TEAD2 TMSB10 TPX2 XDH

Column: Table_2.docx-0-gene_3
Caption: Click here for additional data file
Genes (49): ACSL1 ACSL4 ACSM2B AGXT2 ALDOB BAMBI BEX2 C8A CCNB2 CDKN3 CYP2A6 CYP2A7 CYP2B6 CYP4F2 CYP7A1 DAO DBN1 EPCAM ETV4 F11 F9 FBP1 GHR GLYAT GPC3 GSTA2 HP HPX HRG KIF20A LAPTM4B LCN2 NAT2 NDRG1 NPM3 NR1I2 PCK1 PCK2 PFKFB1 PROZ RDH16 SAA1 SLC10A1 SLC1A5 SLC27A2 TEAD2 TMSB10 TPX2 XDH

Column: Table_2.docx-0-gene_4
Caption: Click here for additional data file
Genes (48): AASS ABCB11 ABCB4 ACMSD ACOX2 ACSM5 ADH1B AGXT ANG APOC3 ARG1 ARID3A BICC1 C6 C9 CA5A CTH CYP2C8 CYP4A22 DMGDH DMKN EPS8L3 FETUB FNDC5 G6PC1 GAL3ST1 GBP7 HAO1 HSD17B6 IGF2BP2 KMO MT1X NT5DC2 PLG PYCR1 RBP5 RTP3 SEC14L2 SLC13A5 SLC28A1 SLC38A4 SOX9 SPINT1 SPP2 THRSP TNFRSF21 TOP2A UGT2B10

Column: Table_2.docx-0-gene_5
Caption: Click here for additional data file
Genes (49): ADH4 AFM AFP AKR7A3 ALPL ANXA10 APOA5 AZGP1 BHMT C8B CA9 CCL16 CD24 CDO1 CFHR2 CFHR4 CPS1 CTNND2 CYP3A4 DNASE1L3 DPYS DUSP9 GCGR GPR88 HPD HPR HSD11B1 HSD17B13 LECT2 MAPK13 MASP2 MDK MMP11 OGDHL OTC PITX1 RELN S100P SAA4 SLC1A1 SLC29A4 SLC6A8 SPP1 TESC TMEM82 TRNP1 TTR UGT2B7 UROC1

Column: Table_1.docx-0-Gene
Caption: an SYBR-Green PCR kit from Takara in Osaka, Japan (Corbett Life Science, Sydney, Australia). **Supplementary Table 1**  Click here for additional data file
Genes (11): ADH4 ANXA10 CFHR3 CYP2C9 G6PD GAPDH KIF20A SLC1A5 SPP1 TPX2 TRNP1

Column: Table_3.docx-0-gene
Caption: Click here for additional data file
Genes (143): AASS ABAT ACSM2A ADH1B ADH1C ADH4 AFM AGXT AKR1D1 AKR7A3 ALDH8A1 ALDOB ALPL ANG ANXA10 AP1M2 APOC3 APOF AQP9 ARID3A AURKB AZGP1 BAMBI BHMT BICC1 BIRC5 BOP1 C6 C8A C8B CA5A CA9 CCL20 CCNB1 CCNB2 CD24 CDC20 CDCA5 CDKN3 CDO1 CDT1 CENPM CFHR2 CFHR3 CFHR4 CFHR5 CLIC1 CPS1 CTH CYP2C8 CYP2C9 CYP3A4 CYP4A11 CYP7A1 CYP8B1 DAO DBN1 DMGDH DNASE1L3 DUSP9 EPS8L3 ETV4 F11 F9 FBP1 FMO3 G6PC1 G6PD GBP7 GHR GLYAT GLYATL1 GNMT HAO1 HJURP HMGA1 HPD HPR HPX HRG HSD17B13 HSD17B6 IGF2BP2 KIF20A KIF2C KIFC1 LAPTM4B LECT2 LRRC1 MARCKSL1 MASP2 MDK MOGAT2 MYBL2 NDRG1 NQO1 NR1I2 NT5DC2 OGDHL PAFAH1B3 PCK1 PGLYRP2 PITX1 PLG PON1 PROZ PTTG1 PYCR1 RDH16 RECQL4 RTP3 S100P SEC14L2 SERPINC1 SFN SLC10A1 SLC1A5 SLC22A1 SLC22A7 SLC27A5 SLC29A4 SLC38A4 SLC6A8 SOX4 SOX9 SPHK1 SPP1 SPP2 SULT2A1 TAT TEAD2 TMSB10 TNFRSF21 TOP2A TPX2 TRIP13 TRNP1 TTC36 TTLL4 TTR UBE2C UPB1 UROC1
